Paper: PMC13534944
Gene lists read by software from the paper's tables and supplementary files (Rummagene). Names were converted to human gene symbols, whatever the organism studied; row order is not kept.

Column: bt-34-5-1221-supple.pdf-3-Gene
Genes (38): BRIP1, CDKN1A, CETN2, CFHR3, DDX11, DYNLT2, EME1, ERCC1, ERCC6, ERCC8, FANCD2, FANCE, FANCF, FANCG, FANCI, FERRY3, H2AX, HUS1, ICAM4, INHBC, MAPK1, MARCKSL1, MCM9, MND1, PCSK1, PGBD3, PSMC3IP, RAD23B, RAD51AP1, RAD54B, RFWD3, RNF8, SI, TAS1R3, TBC1D14, UBE2T, WDR48, XPA

Column: bt-34-5-1221-supple.pdf-4-Gene
Genes (28): ARHGAP36, CDKN1A, CETN2, DDX11, EME1, ERCC6, ERCC8, FANCB, FANCD2, FANCE, FANCF, FANCG, FERRY3, MCM9, MND1, MOSPD2, NDUFAF2, PGBD3, PPP1R3A, PSMC3IP, RAD51AP1, RAD54L, TAF11, TMEM119, TP53, UBE2T, UPF1, XRCC2
